Paper: PMC138956
Gene lists read by software from the paper's tables and supplementary files (Rummagene). Names were converted to human gene symbols, whatever the organism studied; row order is not kept.

Column: gb-2001-2-8-reviews3010.nxml--Gene_name
Caption: full complement. The eight human Smad genes have been mapped to four chromosomes (Table **1**)  Chromosomal localization of human SmadsMADH2MADH3MADH1MADH5MADH9MADH4MADH6MADH7
Genes (6): SMAD3 SMAD4 SMAD5 SMAD1 SMAD9 SMAD2
